Gene lists read by software from the paper's tables and supplementary files (Rummagene). Names were converted to human gene symbols, whatever the organism studied; row order is not kept.

Genes (105): PTGER1, PTGER3, PTGFR, RXRA, ABCG2, ESR1, PDE5A, CSNK2A1, GABBR1, PRKCI, STAT3, MME, ATP1A1, LCT, CDC25B, NOS3, SYK, PTGS2, TERT, PAK1, BCL2, FNTA, CALY, PPARG, XIAP, HDAC2, VKORC1, PKD2L1, TYMS, TBXA2R, GPBAR1, HSD17B1, PTGS1, MTOR, XDH, ESR2, PLA2G4A, TYR, ATP2A1, DNMT1, RORA, ACHE, GLO1, VDR, HPGD, HTR1A, AKR1B1, AADACL2, TLR7, ALOX5, FFAR1, HDAC8, SCN5A, AHR, ABCB1, LTB4R, RARG, MMP12, OPRM1, CA2, NOS1, XPO1, NR3C1, MMP9, EGFR, JAK3, ACO2, HSP90AA1, TRPA1, ATP5F1A, PTPN1, CASP8, ATR, IFNG, HCAR1, PGR, NFATC1, HMGCR, TOP2A, NQO2, APP, CACNA1G, JAK2, HDAC6, HDAC1, AR, TRPV1, SULT2B1, ICAM1, KLF4, HBB, CYP19A1, ABAT, GGCX, INS, PIM1, KEAP1, PYGM, TOP1, ACE, PARP1, SLC37A4, NR3C2, PRC1, PPIA
Column: 42003_2024_6944_MOESM7_ESM.xlsx-Sheet1-target

Paper: PMC11455966
